Paper: PMC3855293
Source: Rummagene, which extracts columns of genes from supplementary tables. Genes are given as human symbols even where the study used another organism, and not in the table's order.

Column: v1.xml-Table_1-Symbol
Genes (37): SRGAP2 XBP1 ING3 BRWD3 MAFB DOCK5 MACROH2A1 FYB1 NCSTN CBL CTSB TGFB1 TJP2 UGCG MDM4 SH2B3 STX11 PTPN9 PPP1R12A DUSP6 MPHOSPH9 CYCS SSH1 ZNF12 LSM14B CD93 DNAJC7 URGCP TMEM185A RNF144B GOLIM4 CDKN1C IFT80 KLF4 PLAGL2 HNRNPU TACC1

Column: v1.xml-Table_3-Symbol
Genes (16): PRKAR2A IGFBP5 IGF1 SHC1 PRKACB PTPN11 CSNK2A1 MRAS IGFBP3 RAF1 GRB2 RRAS SOS2 PDPK1 PIK3C3 PIK3C2A

Column: v1.xml-Table_4-Symbol
Genes (19): SHC1 PRKACB PDPK1 PTPN1 MRAS RRAS PPP1R14C GSK3A CBL PPP1R12A RAF1 PTPN11 RHOQ NCK1 SOS2 PIK3C3 PIK3C2A GRB2 PRKAR2A

Column: v1.xml-Table_5-Symbol
Genes (14): RRAS DNAJC7 PIK3C2A MAP3K5 GCLC VCP SOD3 RAF1 MRAS DNAJC10 SQSTM1 JUND PIK3C3 DNAJB12
